Source: Rummagene, which extracts columns of genes from supplementary tables. Genes are given as human symbols even where the study used another organism, and not in the table's order.

Genes (6): BTK, AR, IRAK4, STAT3, BRD9, EGFR
Column: v1.xml-Table_1-Targets

Genes (8): VHL, FEM1B, RNF4, DCAF15, RNF114, DCAF5, KEAP1, MDM2
Column: v1.xml-Table_3-Type

Paper: PMC9382890
